Paper: PMC13221224
Gene lists read by software from the paper's tables and supplementary files (Rummagene). Names were converted to human gene symbols, whatever the organism studied; row order is not kept.

Column: jci-136-200775-s042.xlsx-Fig_4D-shFAM3C_downregulated_genes
Genes (455): AASS, ABR, ABRAXAS1, ACADSB, ACAT1, ACAT2, ACBD7, ACVR1, ADA, ADAM22, ADAMTS6, ADAT2, ADGRA1, ADGRB1, ADGRE5, ADGRG1, ADGRG6, AFAP1L1, AGAP1, AGTR1, ALDH1L2, AMD1, AMER1, AMER2, ANGEL2, ANKRD16, AR, ARC, ARHGAP12, ARHGAP19, ARHGAP25, ARHGAP29, ARHGAP31, ARHGAP42, ARHGEF2, ARL2BP, ARL5B, ARMCX5, ARPIN, ATP1A2, AVEN, B3GNT5, BAALC, BBIP1, BCAN, BCAT1, BCL2, BICRAL, BKGD, BMP7, BOP1, BORA, BPNT2, C18orf54, C2CD4A, C3orf70, CACNA1H, CADPS2, CALM1, CAMK1G, CAP2, CBS, CBX3, CCDC167, CCDC34, CCDC88C, CCDC90B, CCN4, CCND2, CD276, CD63, CD82, CDC42EP3, CDC45, CDH15, CDR2, CEBPG, CENPE, CEP152, CEP83, CERKL, CFAP97, CHAC2, CHORDC1, CHRAC1, CHST11, CHST5, CLIP2, CLOCK, CNOT6, COA6, COL20A1, COL27A1, COL6A1, COMMD10, COPS7A, CRACDL, CREB3L1, CREM, CSMD2, CSPG4, CSPG5, CST3, CTNND2, DAPK2, DBI, DCUN1D1, DDI2, DDX1, DDX60, DENND2A, DISC1, DISP3, DKK1, DLG2, DLL3, DNAJC24, DNAL1, DOCK9, DPF3, DPH6, DPY19L3, DSCAM, DSEL, DTD1, DTD2, DTWD1, DUSP6, DYNC1I1, ECHDC1, EEA1, EEF2KMT, EGFR, EIF3C, EIF3CL, EME1, EMILIN2, ENTPD1, EPHB1, ERFE, ETS1, ETV4, ETV5, FAM120C, FAM131B, FAM3C, FANCD2, FAT3, FCGR2C, FCRLB, FER, FHOD3, FJX1, FLRT3, FRMD6, FRMPD3, GAB3, GABPB1, GAS1, GAS2L3, GASK1A, GCDH, GCSH, GLDC, GLYCTK, GNAI1, GNG7, GOLIM4, GPATCH4, GPC2, GPD1L, GPR155, GPRASP1, GPRC5C, GRIN2A, GSTCD, HAUS6, HEMK2, HES6, HEY1, HFE, HIRIP3, HOMER1, HOXD8, HSPG2, IARS1, IFT172, IGFBP3, IL17RA, IL1RAP, ING3, INKA2, INSYN1, ITGA7, JDP2, JUN, KATNBL1, KAZALD1, KCNA2, KCND2, KCNJ10, KCNK2, KCNQ2, KCTD15, KIF15, KIF5B, KIF9, KIFC3, KLF15, KLF3, KLHL4, KLRG1, KRCC1, LAP3, LBR, LBX1, LDB2, LDLRAD3, LFNG, LGALSL, LGR5, LGR6, LIFR, LIG3, LINGO1, LMO4, LOC102724594, LOXL1, LPAR1, LRRC27, LRRN1, LSM11, LYAR, LYRM7, MACROD1, MAP2K1, MAP3K1, ME2, MEGF11, METRNL, METTL8, MIF4GD, MINDY2, MIPEP, MPPED1, MPPED2, MRPL3, MRPS30, MRTO4, MSH5, MT1M, MTMR10, MTMR2, MYBL1, MYC, MYCN, MYO5C, NAALADL2, NADK2, NAV2, NBAS, NEMP1, NETO2, NID1, NIPSNAP2, NKAIN1, NLGN1, NLGN3, NOC3L, NOPCHAP1, NOS2, NPM1, NPR1, NR1D2, NR2F1, NSMAF, NT5E, NTHL1, NUBPL, NUCKS1, NUDT16, OAF, OAS2, ODC1, OGDH, OIP5, OLIG1, OLIG2, OPN1SW, OPN3, OTUD6B, OXSR1, PCDH12, PCDHGA11, PCDHGC4, PCDHGC5, PDE4B, PDE7B, PDGFA, PDGFRB, PDZD2, PHGDH, PHLDB2, PIGW, PKIG, PLA2G3, PLGRKT, PLLP, PLXNC1, PNO1, POLR3G, PPARGC1B, PPFIBP2, PPP2R3C, PRDX1, PRMT3, PRR5, PSAT1, PSMC3IP, PTPN11, PTPRT, PTPRZ1, PTX3, PYCR1, PYROXD1, RAB11FIP2, RABEPK, RALGAPA2, RAPGEF5, RASA3, RASSF2, RBM3, RCC1, REV3L, RIDA, RLBP1, RLIG1, RNF141, RNF157, RPH3A, RPRML, RPSA2, RSKR, RSPRY1, RSU1, RUNDC3A, S100A16, SACS, SAPCD2, SECISBP2, SEH1L, SEMA5A, SENP7, SERPINE2, SET, SETD9, SFRP1, SFXN4, SHC3, SHISAL1, SHLD2, SIPA1L3, SIRPA, SIX1, SLC19A1, SLC1A3, SLC26A2, SLC41A2, SLC44A5, SLC4A4, SLC5A9, SLC6A1, SLC7A11, SLC7A2, SLC7A5, SLCO4A1, SLIT1, SMARCC1, SNX24, SORD, SOX8, SPAST, SPATA6, SPON1, SPRY4, SPTB, SPTLC1, STAU2, STK32B, TAF9B, TAP2, TBC1D14, TERT, TFAP2A, TGFBR2, TGFBR3, TGIF1, THADA, THAP2, TIMM17A, TIMP4, TJP1, TLX1, TMA16, TMEM106B, TMEM164, TMEM168, TMEM170B, TMEM178A, TMEM39B, TMEM51, TMT1B, TMX3, TNFRSF19, TNS1, TRAM1, TRAP1, TRDMT1, TRIB1, TRIM14, TRIP13, TRPM3, TSC22D3, TSLIG3A, TSPAN12, TTYH2, TUBB2A, TWF2, UBASH3B, UBTD2, UFM1, UFSP2, UGP2, UQCRC2, USP24, USP46, UTP20, VAV3, VCAN, VGLL3, VIM, VXN, WDR12, WDR35, XPOT, XYLT1, YES1, ZBTB12, ZEB1, ZFP1, ZMAT4, ZNF25, ZNF485, ZNF573, ZYX
